Paper: PMC6188666
Source: Rummagene, which extracts columns of genes from supplementary tables. Genes are given as human symbols even where the study used another organism, and not in the table's order.

Column: v1.xml-Table_1-Gene
Genes (7): ACAD9, ACADS, BTD, GJB2, HFE, MEFV, PIBF1
